Paper: PMC11740614
Gene lists read by software from the paper's tables and supplementary files (Rummagene). Names were converted to human gene symbols, whatever the organism studied; row order is not kept.

Column: 12935_2024_Article_3616.nxml-Table_2-Abbreviations
Genes (10): AKT1 AR BMS1 CHCHD1 DAP3 HEMK2 LIPT2 LRPPRC MRPS5 NCBP1
